Paper: PMC7431837
Gene lists read by software from the paper's tables and supplementary files (Rummagene). Names were converted to human gene symbols, whatever the organism studied; row order is not kept.

Column: 41467_2020_17756_MOESM4_ESM.xlsx-Fig_4E_Cytokines_at_pH-Unnamed_1
Genes (18): CALCA, CCL17, CCL2, CCL20, CCL5, CXCL10, CXCL13, CXCL9, IL10, IL13, IL17A, IL2, IL22, IL3, IL4, IL6, IL9, TNF
